Gene lists read by software from the paper's tables and supplementary files (Rummagene). Names were converted to human gene symbols, whatever the organism studied; row order is not kept.

Genes (13): DYRK3, TYK2, FLT3, ABL1, JAK2, EGFR, FGFR2, FGFR1, RET, DDR2, JAK3, JAK1, MAPK9
Column: v1.xml-Table_2-Kinase_4

Genes (6): DDR2, JAK3, JAK1, JAK2, ABL1, FGFR2
Column: v1.xml-Table_3-Kinase

Paper: PMC6022752
